Source: Rummagene, which extracts columns of genes from supplementary tables. Genes are given as human symbols even where the study used another organism, and not in the table's order.

Genes (122): LDB2, DCLK1, MYOM2, KHDRBS2, SDHD, FSTL5, WDR1, TEX12, TAS2R4, C3, TSNARE1, LGSN, SIM2, FAM184B, HAAO, ST3GAL2, FTCD, HACE1, PDAP1, ARHGAP25, YIPF5, PAFAH1B1, KCTD16, CHODL, TYW3, DUS2, CLUH, CRPPA, GLP2R, PMCH, PDPR, WWOX, CLRN2, SH3TC1, PHF3, TMEM117, NPY2R, CNTN1, TRH, SLC12A4, DDX28, GBE1, HLCS, BUD31, RGS17, COG4, MTNR1A, PTS, STC1, PDZRN3, ZNF804B, COL6A2, TMEM170B, PTCD1, SLC40A1, BMP10, DPEP2, NELL2, ADTRP, BCL11A, PARPBP, NECAB2, GNAO1, MEOX2, NALF2, WDR75, GRIK2, QDPR, EFNB1, HECW1, ADGRB3, HIVEP1, ARPC1B, ESRP2, RBP7, KDM3B, ATP5MF, SF3B3, SCIN, MED28, PARD6G, PTP4A1, DGKB, S100B, APP, GFRA3, ARPC1A, GKN2, CPSF4, IL18, PCNA, KCND2, NMNAT1, LZIC, UBE4B, CDS2, OCA2, CARMIL1, STK32B, TMCC1, CSMD1, TANK, MRPL4, ETV1, NR3C1, APOB, CRYZ, ITGB2, CDH8, AGMO, BCO2, DLK1, FGD5, SOX5, DIP2A, GSG1L2, NFATC3, SNX13, LAP3, AHDC1, LSS, EVI5L
Column: mmc2.xlsx-TableS7-Unnamed_7

Genes (152): PPM1F, BCAP31, C18orf63, LMX1B, ENPP6, TAFAZZIN, IQGAP3, ACTN1, STAT4, CDS2, PEBP4, MMP16, EXOC4, TOP3B, EGR3, NUP85, NABP1, RARG, DOCK5, IRF2, RTKN, SNRPD2, SLC25A1, SUGCT, HACL2, MYO1B, CDH10, PITHD1, HID1, GSG1L2, AKAP6, DOK6, HECW1, BIN3, AGMO, EPB41L1, ARHGAP27, BMP10, ARHGAP25, TUBGCP4, TRAPPC5, BDNF, MECP2, HIF3A, SRSF10, EBF2, ARHGAP5, MOGS, TTC31, NECAB2, SEMA6D, FSTL5, RPRD1A, ZFYVE9, CNTN5, RELA, OTOP3, PPIP5K1, SYDE1, ZNF638, DLX6, MVB12B, WBP1, DRAP1, ELOA, ITGA2B, UBE2S, ADGRG6, MARK2, FHOD3, TBC1D32, PCGF1, ALLC, CYP19A1, GGA3, TSNARE1, TNS2, FLRT2, CNTNAP2, ADARB1, TAS2R4, AHI1, PCDH17, ISOC2, SLC6A15, STXBP6, SUMO2, TMEM98, ADGRB3, SRSF6, RASIP1, ZCCHC24, POFUT2, WDR13, BNIP3L, STK32B, RALGPS1, ITGB7, MRPS7, LRRC49, NPAS3, SLC11A2, CDR2L, SMPD3, PPP2R2A, GALE, MAP1A, DHRS7C, LRAT, SLC61A1, CRYZ, GLDN, IGSF1, RPGRIP1L, NCAPG, MRPS24, CLTCL1, PCNA, NPY2R, TYW3, SUV39H1, SPRYD3, SEMA3E, FOXM1, HMGCL, TRMT44, ACOX3, GLI3, ANGPTL2, BLVRA, FUCA1, PARN, GLP2R, YBEY, TOX3, IQGAP1, CNR2, TP53BP1, IGF1, STK17A, TNS3, FBXO15, SLITRK2, CYB5A, LBX2, DLX5, NKAIN2, MITF, LYPLA2, PNRC2, GNAO1, GPATCH8
Column: mmc2.xlsx-TableS7-Unnamed_11

Genes (122): RBMS1, LARGE1, MIA3, GK5, SORCS3, TRIP12, PRDX3, ACSL5, CXCL8, MAP3K21, NBEA, XRN1, FDX1, MRPS34, USH2A, TFDP2, STK38L, PLEKHB2, KAT6B, MSL2, BEAN1, NTNG1, GBE1, COL22A1, C6orf58, PKN2, IGFBP3, ACSM5, CHRM2, TRPC4, ALB, MCHR2, MAPK8IP3, IL1RAPL1, TIAL1, CALHM3, SMC3, DTL, FAM168B, TAF5L, MYO7B, ADAMTS5, AIDA, PPM1H, PCCB, CDH5, HHAT, CCSER1, PTPRC, TSNARE1, SNX14, PTN, RGS10, VAV3, DOCK2, CCNA1, ZBTB38, MON2, ADK, PDCD11, SYNPO2L, GRK7, CALHM2, RYR2, SMYD3, RASSF6, POFUT4, FARSB, ZDHHC14, HIVEP2, RDX, THEMIS, PHF20L1, LDB2, MAPK10, ARHGAP8, UTRN, COL12A1, RASA2, MOGAT1, CYRIB, CCDC91, PXYLP1, BROX, INTS7, TENM2, CHCHD1, IWS1, EML4, GLYR1, EML5, CHST8, SYT1, BANK1, NEURL1, ATRNL1, VCL, ROBO1, CALHM1, PTHLH, TFB2M, MAB21L3, TACR3, SGPP2, PGR, ADCY2, GRK5, URB2, CNKSR2, SYT10, TTC8, TAS2R4, AP3M1, INSYN2B, NRXN3, RNF7, ATP1B3, USP54, TNS3, PHIP, IGF2R, PCNX2
Column: mmc2.xlsx-TableS7-Unnamed_15

Genes (200): PAF1, TSNARE1, TTC31, CANT1, CNTN5, AGAP3, FOSB, ABCF2, ALDH8A1, CDH18, RTKN, BMPR2, KCNQ5, DPH5, SGF29, DAPL1, DOCK5, PLRG1, TIMP2, AIFM1, C3, BCO2, SDHD, UBE2S, PRNP, DPYSL2, EPHA7, UBE2N, CADM2, SLC11A2, HID1, TSHR, MRPL58, IQGAP3, ABCB8, SLC8A2, TGFB1, CDK5, PPP1R3E, DGKB, GPR78, TEX12, RARG, PTN, RABGGTB, SLC44A5, ANK1, PTS, HACL2, FGA, MADD, SV2A, LDB2, CD1B, DPH6, GAS2, PIM1, KIF5A, C3AR1, MYOZ1, TIMM50, USP36, GTF2A1, GPC5, TEAD3, STIP1, GPAT4, ARFGAP2, FLRT2, MAPK8IP2, FASTK, BBOX1, MMP2, NECAB2, CYTH1, NOS3, PTPRB, CERS5, NAPA, SEMA6B, PLIN4, COX14, PPP1R1A, MACF1, GOLGA7, EBF2, GNAO1, RASIP1, PHYHIP, TRPT1, PACSIN3, SNX9, SOX5, KCNRG, PRMT3, ANO3, LHX8, WBP1, SGCZ, FUT9, FHOD3, RBFOX3, MTO1, NPM2, SIX2, FKBP2, MALRD1, SHKBP1, ILF3, SAMD4B, AHDC1, SMPD2, BCORL1, PRKAG1, KCTD9, SNRPD2, ANO5, SLC4A2, MICAL1, BOLA1, S1PR1, NELL1, HSD17B12, LRRC4C, CRADD, CD1C, RPRD1A, C2CD5, AEBP2, SLC25A44, SYDE1, SLC12A7, GBX1, CACNA1S, HOXC4, EVI5L, HIF3A, FGB, KCNH2, DCN, PKP4, MRPL4, CPPED1, SLC61A1, LTB4R, NPAS3, SUPT5H, PDE1B, MOGS, RELA, ECI2, API5, MARK2, FKBP5, STK17A, KPTN, XPO7, HBS1L, PPP1R14B, BDNF, NCKAP1L, SLC39A14, CDR2L, AIG1, SLC44A2, ZNF703, GLI3, MACROH2A2, NKX6-3, FUT7, SPRYD3, LSAMP, ISOC2, SVIP, TNS2, FGG, ITGA4, ADGRB1, IL18, LIMA1, ENGASE, DNM2, ABCA2, KPNA3, CPZ, ATG9B, CSTPP1, SYNPO2L, DRAP1, TULP1, NEGR1, OPA3, MSH4, ITGB7, DOK6, PROM2, TRIM13, CGAS, OTUB1, SPRYD7
Column: mmc2.xlsx-TableS7-Unnamed_19

Genes (195): LHX8, HGSNAT, CALHM1, AHI1, NKX2-6, AFMID, ETV1, PI4KB, ASB9, SPIRE1, FGB, CFAP90, NEFM, TJP1, DNAJB4, C3, SLC37A2, GPAM, PGS1, MYH15, KCNQ3, SLC44A5, FUBP1, MEOX2, DPYSL2, GLP2R, CDC25B, ENTREP2, RASSF2, BORCS5, RORC, EBF4, SLC10A2, CNTNAP2, MSANTD2, HNF4G, VPS11, POMK, EHF, ARHGAP8, FOXS1, HS3ST5, LRP6, BCL2L14, CCDC91, RFX5, DUSP15, DNM2, MAP10, MIB1, EVI5L, ENTPD4, HTRA2, MYL9, DLGAP4, LUC7L3, NCOA6, SGF29, MYCBPAP, NRXN3, STC1, XKR7, DSG1, CALHM3, EML5, NDUFS2, M1AP, TMC2, GSG1L2, CDH10, EPB41L1, TACR3, C6orf58, BAZ2B, BASP1, MARCHF7, DHODH, SOAT1, U2SURP, S1PR1, SNX9, SYNPO2L, H2AX, THEMIS, CREBL2, DOK1, DEDD, ACSF2, SIK2, TGIF2, PTHLH, PKNOX2, MSH4, ROPN1L, LSAMP, FGD5, ANKRD40, LSM14A, PDRG1, C2CD2L, BZW2, SOSTDC1, SOCS3, AUP1, DHX38, IRF9, S100A10, CFTR, GARRE1, DUSP6, PROM2, VSIG4, MON2, MRPL4, NSDHL, PRNP, PDHX, PFDN2, CELF3, ADCY2, GSK3B, AAR2, PCNX2, PPM1H, NR2C2, DPH5, FEZ1, AGMO, HMBS, SEMA3E, POSTN, MEIS2, CDH18, HHLA2, LETMD1, PLRG1, SLC25A37, MANSC1, TTLL9, PTPN3, FASTKD3, CHRM2, ZNF687, EPN3, HEPACAM, PRELID3A, MTRR, SPATA20, NAA20, PSMD4, GRIK2, TDRKH, EBF2, AP5S1, NTPCR, MGAT5, ADGRL2, DISC1, DGKB, FGA, SNRNP48, NPAS3, URB2, GYG2, MARCHF6, ASZ1, NIT1, ADAMTS4, RABGGTB, FGG, MRPS25, INTS10, ACSL1, DPAGT1, PCDH10, LOXL3, EBF1, GPR19, CADM2, ZCCHC24, SS18L2, TBC1D32, RBSN, KCNK10, TCF7L2, MRPL9, WFIKKN2, CRPPA, GGT7, THEM4, SLC23A2, SLC11A2, TRH, ANKMY2, NEFL
Column: mmc2.xlsx-TableS7-Unnamed_23

Genes (136): EBF2, RSPH14, MEOX2, TGIF2, TANC1, PAF1, TSNARE1, CALHM1, LRRTM1, SLC11A2, BAZ2B, PSMA5, STX2, DPH6, SLC37A2, RNASEH1, SVIP, SPSB4, SLC6A15, MRPS17, NAA20, DHX38, ZNF236, DAPL1, NECAB2, PEX5L, INTS9, CALHM3, FAM168B, PTN, GNAO1, IL1RAPL1, CC2D1B, ARHGAP8, SLC8A2, TOX, NCAPG, ZNF516, NCOA1, SGO1, DPP10, SORT1, PIK3C2G, DPF3, MFAP3, EIPR1, HHLA1, CDH18, SLC6A2, GRIA1, PTPRB, DST, MARCHF7, AHI1, PGR, CCDC91, GRK7, SAMD4B, PIEZO2, GAS2, FAM135B, LPCAT2, ZZZ3, CPNE1, LPCAT1, TIMM50, ACTL6A, UBE2F, ELP3, KAT2B, DGKB, ZFYVE9, SYPL2, DLGAP4, PLEKHB2, DCBLD1, USP13, ZFAT, INPP4B, ZNF821, ADI1, MSANTD2, ADGRD1, GPR61, ARHGAP6, CYRIB, CFL2, CEP126, CSMD1, PHF20L1, MARCHF6, FAM114A2, CLPTM1L, NDUFB5, LDB2, MSRA, EXTL3, SLITRK1, CTNNA2, MTRF1L, STAC3, ERGIC3, MRPL47, ATF1, CCT6A, NCKAP5, NIPSNAP2, AHSG, KIF13B, FBXO5, AMY2A, SUPT5H, GRIK2, NELL1, ANKH, CELSR2, ASCC3, PDK3, RNF7, AMIGO1, HEPACAM, SNX9, RASA2, KCNQ3, PSPH, TRAPPC12, IST1, SNX32, SLC5A1, LCORL, COL22A1, PPIL1, CNTNAP5, GPC5, DHODH, HMBOX1
Column: mmc2.xlsx-TableS7-Unnamed_27

Genes (158): DGKB, TRH, CC2D1B, DCTN5, SDHD, SEC24B, CHST6, TIPE1, PHF14, BEND4, TENM4, MEOX2, CRPPA, CYYR1, UBE2F, SLCO1B3, ADCY6, NTN3, BEGAIN, SLCO1A2, TMEM231, GATAD2B, EIF3G, DDX23, ADGRB3, NCAPG, BCO2, DOCK10, PYROXD1, IL18, PEX1, IDS, TMEM131L, XRN1, PLCL2, EFEMP1, CACNB3, GSTCD, XCL1, PIH1D2, CHMP1B, CFAP36, DRC2, DNMT1, ROBO2, HNF4G, IGF1, ADCY1, VWC2, CAMK2D, GPC5, PNPLA7, MRPL39, KDM4B, DIXDC1, AGMO, MARK2, SLC25A1, PPARGC1A, TAT, IAPP, NDUFAB1, NRXN3, KARS1, CLTCL1, PCDH7, ADGRA1, WDR25, DLK1, DENND1A, TNRC6A, RBM48, WSCD1, PALB2, RAP1GAP2, GABARAPL2, TERF2IP, PSMD7, PNPT1, SCFD2, SNF8, TBC1D1, ATP5MC1, UBE2Z, RND1, SLC25A14, PLK1, GATAD1, MND1, CLPTM1, SLCO1C1, LCORL, SOX5, TICAM1, LRRC1, GIP, COL22A1, CLDN8, ADAT1, PLPPR5, DPP9, PARD3, HECW1, FLRT2, SPSB4, CRLF2, APP, MRPS25, FSTL5, NEDD8, PLEKHA5, PHLPP2, CLSTN2, TMEM185A, PLPPR4, PDE3A, ETV1, MRPL4, DLAT, PRKCB, PTPRS, OLFM2, CLCN1, DCLK1, CLXN, KLF3, FEM1A, CNTNAP2, SLIT2, ANKRD11, TEX12, ADGRL4, SGCZ, WWP2, HSPA12A, NR0B1, GPR78, ZFYVE9, GPR119, ACACA, TADA2A, ATR, RBSN, KCNQ5, BRINP3, PTS, TSNARE1, STXBP6, FKBP11, ENOX2, UHRF1, C3, MYDGF, WNT1, PLA2G4A, NR2C2, IGF2BP1, JAM2
Column: mmc2.xlsx-TableS8-Unnamed_3

Genes (142): ASAP2, ENOX2, LDB2, COG4, TSNARE1, EBF2, HNF4G, XYLT1, NANOG, HIVEP1, GABARAPL2, STAC3, CHST6, BLOC1S4, KDM4B, CHMP1B, CLDN14, ADAT1, RIMKLB, PHLPP2, CD9, DOCK2, MTNR1A, DLC1, CRACD, TEX12, TERF2IP, ZBTB34, SF3B3, PIH1D2, NRXN3, CNTN1, RALGPS1, HTRA3, DLK1, MEOX2, FBXW2, LTN1, GLIPR2, HLCS, LMBRD1, ADAM23, PDPR, JAKMIP2, HDAC4, MDH1B, CYYR1, SHKBP1, NECAB2, MYDGF, ETV1, HEATR6, TIPE1, ST3GAL2, HEMK2, AP1G1, PBX3, AR, VSIG4, COL3A1, LMX1B, SOX5, SNX13, TBX22, TMEM185A, CDC23, FAM184B, ZBTB43, BRWD1, MGAT1, NCAPG, PTP4A1, UHRF1, ZNF804A, FAM237A, PDZK1, NCAM2, TAT, MORC4, DPP9, PROM2, HDAC7, ZC3H12B, DST, IL18, CDH10, KARS1, SH3TC1, CHAF1B, STK32B, DCLK1, MBOAT2, TMEM231, GBE1, KHDRBS2, ADAMTS5, TMEM117, SLC2A14, INHBA, BRCA2, RASSF2, ADGRL4, ADCY1, ANGPTL2, SYNJ1, SIM2, BCO2, IDS, SRSF1, DYTN, WSCD1, DIXDC1, MMP2, SMAP1, CARMIL1, CHODL, DGKB, MFAP5, ATF1, PAXBP1, NDUFA9, FASTKD2, SLIT2, MAPKAP1, APP, SLC23A2, VWF, SDHD, ALLC, ADTRP, CRPPA, ADGRB3, AGMO, ZC4H2, DYNLL2, TMPRSS15, FRYL, GJA8, BRINP3, PRNP, GPHRA, DLAT
Column: mmc2.xlsx-TableS8-Unnamed_7

Genes (160): SPSB4, STXBP6, NTN3, MARK2, ARHGEF6, DLK1, CDC23, AP1G1, AKAP6, EML4, NTS, CCDC91, KDM4B, HSPA5, ADAMTS17, TNRC6A, ETV1, MAST1, PDZK1, NEDD8, RAP1GAP2, CCDC88C, GFRA2, FAM114A1, GPC5, CNTNAP2, PPP1R14B, KCNQ5, FTCD, MAPK14, COL6A2, CTNNA2, GLI3, SUGCT, JAKMIP2, PDE11A, INSM2, MEF2A, KARS1, PLPPR4, ANAPC4, CUL1, MEOX2, GATAD2B, LSM11, CADM2, HOOK2, EMC2, MMP16, BRPF3, GJA8, DONSON, NDUFAB1, ANTXR1, NRXN3, RAMP3, FAM184B, NPAS3, MGAT4C, PPP6C, XPO7, COL22A1, PCOLCE2, MAPK13, DOK2, TECPR2, TSHR, PALB2, RABEPK, PPP1R9A, ADGRL2, ZNF302, RNASEH2A, FHIT, PROM2, EIPR1, KCNQ3, PPP4R3A, DRAP1, PLK1, TPK1, STK32B, WSCD1, AGMO, DCTN5, RALGAPA1, NCAM2, TBC1D1, NEGR1, CRYZL1, SEPSECS, PCDH7, ARPC5L, KDM7A, DGKB, MARF1, KLF3, TBC1D22B, FKBP2, MVB12B, THG1L, CHST6, TERF2IP, PLPPR5, ADAM19, APP, ALX1, NELL1, TRPC1, FSTL5, NCAPG, LRP2, CEP128, PCOLCE, GABARAPL2, S1PR2, FLI1, GPHRA, GFPT1, CD40LG, SACS, ADCY2, PHLPP2, TSNARE1, ADGRL3, UHRF1, SLC9A8, RASSF2, BANF1, PRNP, HECW1, EZH2, LDB2, B4GALT5, GBE1, TMEM231, BRINP3, RBM45, RELA, STAG2, CDH19, TTC7B, PI4K2B, ADGRB3, SOX5, CRLF2, FAU, GAPVD1, ZCCHC4, DNMT1, BEGAIN, DOK6, ADAT1, TAT, ARAP2, CDH9, SNAP25, PLS1, EPB41L1, PRKCB
Column: mmc2.xlsx-TableS8-Unnamed_11

Genes (163): ADGRL4, MRPL40, AP2S1, HOXC6, MYO1B, ADGRB3, PPP1R37, STAG2, B4GALT5, NTS, IVNS1ABP, RNPC3, TGFB1, BIN3, SWT1, DOCK5, DCAF15, TMCC1, TULP1, WSCD1, SFTPC, APBA2, ADCY1, NTNG1, NXPH4, SUGCT, TFDP2, OLFM3, SLC25A1, FKBP5, TRIM37, IGF1, ATP1B3, CDC45, DCLK1, UFD1, TICAM1, ARMC8, SNAP29, ADGRD1, RELA, PPP2R2B, ACACA, SLC9A8, TSNARE1, SHKBP1, ACP5, CSMD1, TCIM, TBC1D22B, MAPK13, NCKAP1L, MARK2, STK39, MSN, GK5, EGR1, ERLIN2, NRXN3, CLDN5, CCSER1, LGI3, COL12A1, HNF1B, SLN, TEAD3, IFT43, FEM1A, EML4, ADK, MAPK14, STXBP6, TMEM223, DMD, QPRT, HAAO, CORIN, MAB21L3, STK32A, KIAA0753, REEP2, SMARCA4, REEP4, EPB41L1, ECSIT, BANK1, GATAD2B, UBE2L3, IDS, MPHOSPH10, CDH19, MGAT4C, MEF2A, NFIX, ELOF1, DDX52, CAMK2D, CEP128, DRAP1, NEDD8, KDM3B, KDM4B, ARHGAP42, C22orf39, PPM1E, PITPNM3, UHRF1, AMY1A, ING4, DENND1A, RAMP3, ADGRG6, TM2D2, ZNF384, HSDL1, STAT1, ATF3, BRPF3, TMEM185A, ADAM9, PIM1, HNRNPUL1, ADGRA2, HHAT, HIVEP2, ELMOD1, HMCN1, SLC39A14, ZNF302, RAD23A, TGFB3, ZNF703, DOK6, MBTPS1, TRH, DPYD, TENM4, LRP1, CLTCL1, HIC2, DNAAF1, HOXC8, HOXC9, TCERG1, HNF4G, STX2, SYNRG, GBE1, CNN1, TADA2A, PLPBP, ARHGAP35, MRPS35, PCNT, IL1RAPL1, PPP3CC, STAT4, CERS6, PLEKHA2, GLS2, SDF2L1, ADAMTS5, HEATR6
Column: mmc2.xlsx-TableS8-Unnamed_15

Genes (125): CRPPA, HOXC6, C3AR1, MGAT4C, ETV1, PRMT3, DLGAP4, WSCD1, DGKB, HNF4G, TULP1, IVNS1ABP, PTGS2, SIM2, RNPC3, IDS, PLEKHA5, SWT1, TRHDE, SLC30A7, ATP6V0A1, MEOX2, TRMT1L, SASS6, ESRRB, UTP20, EIF3D, TEAD3, UHRF1, MAPK13, SULF2, TRMT13, SMPD2, SOX5, PTPRS, FRRS1, INHBA, CAMK2D, SACS, EMC2, UBE2N, NRXN3, ESRRG, AGAP3, JAKMIP2, POLR3A, DRAP1, TICAM1, CDC14A, DBT, GPC5, CPEB2, GFPT1, EXTL2, TPR, RAP1GAP2, CAVIN1, IRX2, RTCA, GBE1, AMY1A, GPR88, HAAO, OLFM3, SLC71A1, LDB2, PDC, PLPPR5, RELA, DCAF15, KIF5A, PIM1, LUC7L2, KCNMA1, FKBP5, STAT3, PLA2G4A, BMPR2, CACNA1S, MYOZ1, NEDD8, KDM4B, TSNARE1, ANO4, PTPRB, CDH19, NTS, AGMO, TBC1D22B, DENND1A, MAPK14, GATAD2B, STX2, PXDN, SYT1, ASPG, SYNPO2L, B4GALT5, ADGRD1, PREX1, CDC23, ROBO2, LRRC39, SLC35A3, DLG5, ANTXR1, MYH9, SLC5A8, ARFGEF2, ZMIZ1, SNX9, SLC9A8, TXN2, FOXRED2, FEM1A, OLA1, PPP2R2B, MARK2, HMCN1, PLRG1, HSD17B12, PAK5, PALMD, BRPF3, AHI1
Column: mmc2.xlsx-TableS8-Unnamed_19

Genes (150): GRM7, OLFM3, MAST1, LOXL3, TBC1D22B, MAP10, RNPC3, NPAS3, MAPK13, KCNK10, HEPACAM, TACC1, RNASEH2A, ADAM9, DRAP1, SNAP29, AK5, FGFR1, DENND1A, PHF14, PAH, HOXC8, ETV1, HTRA2, DLGAP4, MYT1L, MSN, RPGRIP1L, MBTPS1, EIPR1, ADGRL2, HIC2, RBSN, PLPBP, ING4, EBF2, MRPS25, IDS, AUP1, ZBTB43, DPYD, NR2C2, TGFB3, ASCL1, SWT1, DOK1, CDH9, CCDC91, CDH18, TM2D2, ZBTB34, MINDY1, FKBP5, EPB41L1, VBP1, MAPK14, PTGS2, HNF4G, SLC37A2, EML5, NEGR1, BRPF3, MANSC4, ARAP2, SLC9A8, ARNT, TULP1, AGMO, GPR19, GATAD2B, SEMA3E, HSDL1, ANGPTL2, ADGRA2, RELA, WSCD1, STC1, DNAAF1, B4GALT5, UHRF1, SETDB1, KDM4B, SRA1, ACACA, ADCY1, TRMT1L, CLTCL1, ZNF384, STAG2, KLHL42, CD86, PDC, AMY1A, TMCC1, PLEKHA2, ARHGAP42, LETM2, EIF4EBP3, SELENOF, SMARCA4, STXBP6, C12orf75, ARMC8, SLC25A1, ADGRL4, CERS2, PPP1R37, IFT43, TGFB1, ATP13A4, INHBA, TMEM223, CSMD1, MARK2, AP2S1, NRXN3, CEP128, ZNF703, ANKHD1, MEOX2, PLRG1, HMCN1, CDH10, CREBL2, SDF2L1, ADGRB3, ZMAT4, HOXC9, HNRNPUL1, DISC1, PLXND1, DGKB, HS2ST1, MSANTD2, STX2, TEAD3, ARHGAP35, TRH, RALGPS1, M1AP, RAB39B, HOXC6, HOOK2, SNX9, NEDD8, TCIM, APBB3, ERLIN2, ADGRD1, APPL2
Column: mmc2.xlsx-TableS8-Unnamed_23

Genes (15): NRXN3, SGCZ, MARK2, DENND1A, GATAD2B, TSNARE1, STXBP6, NEDD8, WSCD1, ACACA, CLTCL1, SLC25A1, DGKB, CAMK2D, ADCY1
Column: mmc2.xlsx-TableS9-Table_S9_Candidate_genes_of_different_populations_seledted_by_both_θπ_ratio_and_FST

Genes (37): KHDRBS2, AGMO, BCO2, STK32B, NECAB2, ETV1, TEX12, LDB2, APP, SIM2, DCLK1, CARMIL1, COG4, PTP4A1, SF3B3, SNX13, DLK1, CRPPA, CHODL, IL18, ADTRP, TMEM117, ST3GAL2, TSNARE1, FAM184B, HIVEP1, CNTN1, SH3TC1, DGKB, SOX5, HLCS, MTNR1A, MEOX2, ADGRB3, GBE1, PDPR, SDHD
Column: mmc2.xlsx-TableS9-Unnamed_1

Genes (36): PPIL1, EIPR1, CNTNAP5, TRAPPC12, RNASEH1, CELSR2, TSNARE1, AMIGO1, SORT1, GRIK2, HMBOX1, ELP3, CSMD1, DLGAP4, MSRA, ZNF516, TANC1, DPH6, MSANTD2, GPR61, PTPRB, DGKB, STX2, DPF3, PGR, SLC5A1, SYPL2, SLC37A2, ADI1, ASCC3, DPP10, ADGRD1, BAZ2B, PSMA5, HEPACAM, RSPH14
Column: mmc2.xlsx-TableS9-Unnamed_2

Genes (26): PIM1, SNX9, BMPR2, DGKB, AGAP3, CACNA1S, MYOZ1, TEAD3, C3AR1, KIF5A, GPC5, LDB2, UBE2N, SMPD2, FKBP5, DRAP1, SYNPO2L, PRMT3, HSD17B12, MARK2, TSNARE1, PTPRB, SOX5, PLRG1, TULP1, RELA
Column: mmc2.xlsx-TableS9-Unnamed_3

Genes (36): NRXN3, NPAS3, MAP10, DISC1, EML5, CCDC91, AGMO, GPR19, M1AP, SNX9, DOK1, LOXL3, ETV1, EBF2, NR2C2, MSANTD2, MRPS25, PLRG1, RBSN, SEMA3E, CREBL2, HTRA2, DGKB, TRH, HNF4G, DLGAP4, HEPACAM, CDH10, AUP1, CDH18, EPB41L1, MEOX2, SLC37A2, ADGRL2, KCNK10, STC1
Column: mmc2.xlsx-TableS9-Unnamed_4

Genes (20): EPB41L1, RELA, MMP16, AGMO, NPAS3, MARK2, NCAPG, MVB12B, ADGRB3, DOK6, STK32B, TSNARE1, GLI3, FSTL5, CNTNAP2, SUGCT, STXBP6, AKAP6, DRAP1, HECW1
Column: mmc2.xlsx-TableS9-Unnamed_5

Genes (17): GK5, BANK1, NRXN3, IL1RAPL1, NTNG1, CCSER1, COL12A1, HHAT, GBE1, MAB21L3, ADK, TSNARE1, HIVEP2, ATP1B3, ADAMTS5, EML4, TFDP2
Column: mmc2.xlsx-TableS9-Unnamed_6

Genes (24): SOX5, NPAS3, ADGRB3, NRXN3, AGMO, MSANTD2, SNX9, DLGAP4, STK32B, DGKB, DRAP1, MARK2, RELA, EPB41L1, GBE1, HEPACAM, SLC37A2, STXBP6, LDB2, ETV1, PLRG1, TSNARE1, MEOX2, PTPRB
Column: mmc2.xlsx-TableS10-Unnamed_3

Paper: PMC12683124 (part 2 of 2)
